Gene lists read by software from the paper's tables and supplementary files (Rummagene). Names were converted to human gene symbols, whatever the organism studied; row order is not kept.

Genes (609): ACE, ACTB, ACTG1, ADCY3, ADCY6, AIFM1, AKR1B1, AKT1, AKT2, ANAPC10, ANAPC11, ANAPC13, ANAPC2, ANAPC4, ANAPC5, ANAPC7, ANGPT1, ANGPT4, APAF1, APC, ARRB1, ARRB2, ATF2, ATF4, ATF5, ATM, ATR, AXIN1, BAD, BAX, BBC3, BCL10, BCL2, BCL2A1, BDNF, BICDL1, BID, BIRC2, BIRC3, BIRC5, BMP2, BOC, BRAF, BRCA1, BUB1, BUB1B, BUB3, C1QL1, CACNA1G, CACNA2D2, CACNB1, CACNB4, CACNG8, CALM1, CALM2, CALM3, CAPN1, CARD10, CASP3, CASP7, CASP9, CBLB, CBR3, CCL2, CCNA1, CCNB1, CCNB2, CCND1, CCND2, CCND3, CCNE1, CCNG1, CCNG2, CD14, CDC14A, CDC14B, CDC16, CDC20, CDC25A, CDC25B, CDC25C, CDC26, CDC27, CDC37, CDC6, CDC7, CDH1, CDK1, CDK2, CDK4, CDK7, CDKN1A, CDKN1B, CDKN2A, CDKN2B, CDKN2C, CDKN2D, CFLAR, CHAC1, CHEK1, CHEK2, CHRDL1, CKS2, CLSTN3, COL1A1, COL3A1, COL4A1, COL4A2, COL4A3, COL4A4, COL6A1, COL6A2, COP1, CP, CREB1, CREB3, CREB3L1, CREB3L2, CREB3L4, CREB5, CREBBP, CREM, CRK, CRKL, CRTC2, CRTC3, CSF1, CSF3, CSNK2A1, CSNK2A2, CSPG4, CTNNA1, CTSB, CTSC, CTSD, CTSF, CTSH, CTSL, CTSS, CTSZ, CXCL2, CXCL8, CYCS, DAB2IP, DAPK1, DBF4, DBNL, DDB2, DDIT3, DDIT4, DDX56, DFFA, DFFB, DUSP1, DUSP10, DUSP16, DUSP3, DUSP4, DUSP5, DUSP6, DUSP9, DVL2, E2F1, E2F2, E2F3, E2F4, EFNA1, EFNA3, EFNA4, EGFR, EGLN1, EGLN3, EGR3, EIF2AK3, EIF2S1, EIF4B, EIF4E, EIF4E2, EIF4EBP1, ELK1, ELK4, EP300, EPAS1, EPM2A, EPOR, ERCC3, ERN1, ESPL1, ETS1, F2R, FADD, FGF11, FGF12, FGF17, FGF2, FGFR1, FGFR2, FGFR3, FGFR4, FH, FLNA, FLNB, FLNC, FOLR1, FOS, FOXO1, FOXO3, FPGS, FTH1, FZD1, FZD10, FZD7, FZD8, FZR1, G6PC3, GADD45A, GADD45B, GCLC, GCLM, GHR, GLIS2, GNA12, GNB3, GNB4, GNB5, GNG12, GNG13, GNG5, GNG7, GORAB, GPT2, GSTM3, GSTP1, GTSE1, GYS1, HDAC1, HES6, HIF1A, HLX, HMOX1, HRK, HSP90AA1, HSP90AB1, HSP90B1, HSPA1B, HSPA2, HSPA8, HSPB1, ICAM1, IDH1, IFNAR1, IFNAR2, IFNG, IGFBP3, IKBKB, IL12A, IL12B, IL18, IL1A, IL1R1, IL1RAP, IL3RA, IL6, IL6R, IL7, IL7R, INSR, IRAK1, IRS1, ITGA1, ITGA10, ITGA11, ITGA2, ITGA2B, ITGA3, ITGA4, ITGA5, ITGA6, ITGA7, ITGAV, ITGB4, ITGB5, ITGB6, ITGB8, ITPR1, ITPR2, ITPR3, JADE2, JAK1, JAK2, JAK3, JUN, JUND, JUP, KATNB1, KEAP1, KIT, KITLG, KRAS, LAMA1, LAMA3, LAMA5, LAMB1, LAMB2, LAMB3, LAMC1, LAMC2, LAMC3, LAMTOR3, LMNA, LMNB1, LMNB2, LPAR2, LPAR5, LRP5, LTBR, LYN, MAD2L2, MAFB, MALT1, MAP2K1, MAP2K2, MAP2K3, MAP2K4, MAP2K5, MAP2K6, MAP2K7, MAP3K1, MAP3K11, MAP3K14, MAP3K2, MAP3K3, MAP3K4, MAP3K5, MAP3K6, MAP3K8, MAP4K2, MAP4K3, MAP4K4, MAPK1, MAPK12, MAPK3, MAPK7, MAPK8, MAPK8IP2, MAPK8IP3, MAPKAPK3, MAPKAPK5, MATN2, MAX, MCL1, MCM2, MCM3, MCM4, MCM5, MCM6, MCM7, MDM2, MDM4, MECOM, MET, MGST1, MGST3, MITF, MKNK2, MLH1, MRAS, MSH2, MSH6, MTHFD2, MTOR, MYC, NAPA, NAV1, NCOA3, NCOA4, NF1, NFE2L2, NFKB1, NFKB2, NFKBIA, NGF, NGFR, NKX2-5, NKX3-1, NQO1, NR4A1, NRAS, NRCAM, NRXN3, NTN3, ORC6, OSGIN1, OSMR, PAK2, PARP1, PARP2, PARP3, PARP4, PCK2, PCNA, PDGFA, PDGFB, PDGFC, PDGFD, PDGFRB, PDPK1, PERP, PHGDH, PHLPP1, PHLPP2, PIDD1, PIK3AP1, PIK3CA, PIK3CB, PIK3CD, PIK3R1, PIK3R3, PIM1, PKMYT1, PKN1, PKN2, PKN3, PLA2G4A, PLA2G4C, PLAU, PLCD4, PLCG1, PLCG2, PLCXD3, PLD1, PLEKHG5, PLK1, PLXNB3, PMAIP1, PPARG, PPARGC1A, PPM1A, PPM1B, PPM1D, PPP2CA, PPP2CB, PPP2R1A, PPP2R1B, PPP2R2A, PPP2R2B, PPP2R2C, PPP2R2D, PPP2R3A, PPP2R3C, PPP2R5A, PPP2R5B, PPP2R5C, PPP2R5D, PPP3CA, PPP3CC, PPP3R1, PPP5C, PRKAA1, PRKAA2, PRKCB, PRKCG, PRKCQ, PRKDC, PRPS1, PSAT1, PTCH1, PTEN, PTGS2, PTK2, PTPN13, PTPRR, PTTG1, RAB35, RAC1, RAC2, RAC3, RAD21, RAF1, RALGDS, RAP1B, RAPGEF1, RAPGEF2, RARA, RARB, RASA2, RASGRF2, RASGRP3, RB1, RBL1, RBX1, RCHY1, RELA, RELB, RHEB, RIGI, RIPK1, RPS6KA1, RPS6KA3, RPS6KA4, RPS6KA5, RPS6KA6, RPS6KB1, RPS6KB2, RPTOR, RRAS, RRAS2, RRM2, RRM2B, RUNX1, RXRA, SEPTIN4, SERPINB5, SERPINE1, SESN2, SESN3, SFN, SGK1, SHISA5, SIAH1, SKP2, SLC2A1, SLC7A11, SMAD2, SMAD3, SMAD4, SMARCA4, SMC1A, SMPD1, SOCS7, SOD1, SORL1, SOS1, SOS2, SPTAN1, SQSTM1, SRF, SRRT, STAG2, STAT1, STAT2, STEAP3, STK24, STK4, STMN1, SYK, TAB1, TAB2, TAB3, TAOK1, TAOK2, TCF7, TCF7L2, TGFA, TGFB2, TGFB3, TGFBR1, TGFBR2, THBS1, THBS3, THEM4, TICAM1, TIRAP, TLR2, TNC, TNFAIP3, TNFRSF10A, TNFRSF10B, TNFRSF10D, TNFRSF11A, TNFRSF1A, TNFSF10, TP53, TPM3, TPR, TRADD, TRAF1, TRAF3, TRAF6, TRAPPC9, TRIM25, TSC2, TUBA1A, TUBA1B, TUBA1C, TUBA4A, TWSG1, TXNRD1, VEGFA, VEGFC, VHL, WDR1, WDR81, WEE1, WNT10B, WNT11, WNT16, WNT5A, WNT7A, WNT7B, WNT9A, XIAP, YWHAE, YWHAG, YWHAH, YWHAQ, YWHAZ, ZBTB17, ZMAT3
Column: 40360_2026_1215_MOESM1_ESM.xlsx-parting_targets-Chelating_Agents

Genes (53): ACTA2, ARNT, BAD, BAK1, BAX, BCL2, BCL2L1, BID, BTG2, CASP3, CASP8, CASP9, CAT, CDH1, CDH2, CIDEA, CRISP1, CST8, CYCS, CYP1A1, DKKL1, EGFR, EPAS1, ERBB2, FAM3B, FAM3D, FYN, HIF1A, HIF3A, HMOX1, JAK2, JUN, MAPK1, MAPK3, MAPK8, MMP9, MUCL1, NBN, PARP1, PCBP4, PDGFA, PDGFB, PGK1, PTGS2, RPS6KA5, SNAI1, SNAI2, STAT3, TGFB1, TNF, TOP1, TOP2A, VEGFA
Column: 40360_2026_1215_MOESM1_ESM.xlsx-parting_targets-delphinidin

Genes (1331): A2M, AADAC, AADAT, ABAT, ABCA2, ABCB1, ABCB6, ABCC3, ABCC5, ABCC8, ABCG1, ABCG2, ABCG5, ABCG8, ABHD6, ABLIM3, ACAA2, ACAT1, ACBD4, ACKR3, ACO1, ACOT2, ACOX2, ACP2, ACP5, ACSL1, ACSL5, ACTA2, ACTB, ACTN1, ACTN3, ACTR2, ADA, ADAMTS1, ADAMTS13, ADD3, ADGRE1, ADH1A, ADH4, ADH6, ADH7, ADHFE1, ADRA1B, ADRM1, AEN, AFP, AGFG1, AGL, AGPAT4, AGPS, AGT, AHNAK, AHR, AIDA, AIF1, AIFM1, AKAP12, AKR1B1, AKR1C1, AKR7A2, AKR7A3, ALB, ALCAM, ALDH18A1, ALDH1A1, ALDH1L2, ALDH2, ALDH3A1, ALDH3A2, ALG10B, ALOX5, AMACR, AMBP, ANGPT1, ANXA1, ANXA2, ANXA3, ANXA4, ANXA5, AOX1, AP1S2, APAF1, APBB1IP, APEX1, APLN, APOA4, APOBEC1, APOD, APOE, APOLD1, APP, APPL1, AQP3, AQP7, AQP9, ARCN1, AREG, ARF4, ARFRP1, ARG1, ARHGAP17, ARHGAP30, ARHGDIB, ARL11, ARPC1B, ARRB2, ASAH1, ASCL2, ASF1A, ASNS, ASPN, ATF3, ATF4, ATG3, ATIC, ATP10D, ATP1B3, ATP2A2, ATP2B1, ATP5MC1, ATP6V0E1, ATP6V1B2, ATP6V1D, ATRN, AVPI1, B2M, B4GALT5, B4GALT6, BAD, BAX, BBC3, BBOX1, BCAT2, BCL2, BCL2A1, BCL2L1, BDH1, BDNF, BEX1, BHLHE40, BHMT, BID, BIRC3, BLVRA, BLVRB, BMP3, BTG2, BTG3, BUB3, BZW1, C1GALT1, C1QA, C1QB, C1QC, C5AR1, C8G, CA2, CA3, CACNA1B, CACYBP, CAD, CALM3, CAMK2D, CAPG, CAPN2, CARHSP1, CASP1, CASP12, CASP3, CASP4, CASP7, CAT, CAV1, CBS, CBX7, CCDC126, CCL2, CCL20, CCL22, CCL5, CCL7, CCN2, CCN4, CCNA2, CCNB1, CCNB2, CCNC, CCND1, CCNE2, CCNG1, CCT3, CD200R1, CD200R1L, CD24, CD276, CD36, CD38, CD44, CD47, CD48, CD53, CD5L, CD63, CD68, CD74, CD81, CD83, CD86, CDC20, CDC37, CDC42, CDC42SE1, CDC6, CDHR1, CDK1, CDK16, CDK4, CDKN1A, CDKN1C, CDKN2A, CDKN2B, CDKN3, CDO1, CEBPB, CEBPD, CELA1, CELF2, CEMIP2, CEPT1, CES1, CES2, CES3, CETN2, CFL1, CFP, CGREF1, CGRRF1, CHMP3, CHSY1, CIDEB, CIDEC, CKB, CLDN1, CLDN2, CLDN6, CLEC2D, CLEC4A, CLIC1, CLP1, CLPTM1, CLTC, CMTM3, CNN3, CNP, COASY, COL12A1, COL1A1, COL1A2, COL3A1, COL4A1, COL4A2, COL5A1, COL5A2, COLEC12, COMMD3, COQ10A, COQ10B, CORO1A, COTL1, CPQ, CPS1, CR1L, CRP, CRY1, CRYAA, CRYAB, CS, CSAD, CSF1, CSF1R, CSF3, CSNK2A1, CSNK2B, CST6, CSTB, CTNNB1, CTSD, CTSE, CTSH, CTSS, CTSZ, CTTNBP2NL, CX3CL1, CXCL1, CXCL10, CXCL12, CXCL13, CXCL16, CXCL8, CXCL9, CYB5B, CYB5R3, CYBB, CYCS, CYP17A1, CYP1A2, CYP26A1, CYP2A6, CYP2A7, CYP2E1, CYRIA, CYRIB, CYSTM1, DAD1, DAO, DBNDD2, DCN, DCTPP1, DCXR, DDAH1, DDX19B, DDX21, DDX39A, DDX5, DDX6, DECR1, DEPDC7, DGAT1, DHCR7, DHRS7, DHTKD1, DIABLO, DIO1, DIPK2A, DKC1, DLX5, DNAJA1, DNAJA2, DNAJB9, DNAJC3, DNASE1L3, DOCK10, DPP7, DPYD, DPYS, DRAM1, DRD2, DUSP1, DUSP13B, DUSP16, DUSP5, DUSP6, DUT, DYNLL1, DYSF, EBP, ECE1, ECH1, ECHS1, ECI1, ECT2, EDN1, EEF1G, EEF2, EEF2K, EEIG2, EGF, EGR2, EIF1AD, EIF2AK2, EIF2S1, EIF2S2, EIF4A1, EIF4E, EIF4E3, EIF4EBP1, EIF5, ELOB, ELOC, ELOVL5, EMB, EMP1, ENC1, ENO1, ENO2, ENPEP, ENPP1, ENPP2, ENTPD5, EPB41L2, EPCAM, EPHX1, ERAP1, ERG28, ERO1A, ESS2, ETS2, EXTL1, EZR, F10, F2R, F3, F5, FABP1, FABP2, FABP7, FADD, FAH, FAHD1, FAM162A, FAM43A, FAS, FAT1, FAT2, FBN1, FBXO11, FBXO9, FCER1G, FCGR1A, FCGR3A, FDFT1, FDPS, FEN1, FETUB, FEZ2, FGF13, FGFBP1, FGFR4, FGL2, FGR, FHIP1B, FHL1, FHL2, FIP1L1, FKBP1A, FKBP4, FLI1, FLNA, FMNL2, FMO1, FMO3, FN1, FOLR2, FOSL1, FOXA2, FRY, FST, FSTL1, FTCD, FURIN, FXYD2, FXYD3, FXYD5, FYN, FZD8, G0S2, G6PC1, GABARAPL2, GABRD, GADD45A, GAPDH, GAS6, GASK1B, GAST, GBP2, GBP4, GC, GCAT, GCH1, GCHFR, GCK, GCLC, GCLM, GCNT1, GCNT3, GDF15, GET1, GGCX, GGH, GGTA1, GHR, GIP, GJA1, GJA4, GJB1, GJB2, GJB6, GK, GLA, GLIPR1, GLRX, GLRX3, GLS, GLS2, GMFB, GMFG, GNA14, GNAI2, GNE, GNG5, GNG8, GNGT2, GNMT, GNPDA1, GOLGA7, GOT1, GPD2, GPER1, GPNMB, GPT, GPX1, GPX8, GRB10, GREM1, GRK1, GRN, GRPEL1, GSDME, GSN, GSR, GSS, GSTA2, GSTA3, GSTA5, GSTK1, GSTM3, GSTT2, GTF2B, GTF2I, GZMA, H1-0, H2AX, H2AZ1, HADH, HAL, HAO2, HAT1, HCFC2, HCK, HDC, HELLS, HEXIM1, HGF, HGFAC, HIF1A, HJV, HMGA1, HMGB2, HMGCR, HMGCS1, HMGN3, HMOX1, HNRNPD, HOPX, HP, HPCAL1, HPD, HPRT1, HSD17B2, HSD17B6, HSD17B7, HSF1, HSP90AA1, HSPA5, HSPA8, HSPA9, HSPB1, HSPB3, HSPD1, HSPE1, HSPH1, HTR3B, HTRA2, HYKK, ICAM1, ICAM2, ID1, ID3, ID4, IDE, IDH1, IDH3A, IER2, IFITM1, IFITM2, IFNB1, IFNG, IFNGR1, IFRD1, IFT172, IGF2, IGF2BP3, IGFALS, IGFBP1, IGFBP2, IGFBP3, IGFBP5, IGSF6, IL10, IL12B, IL17RB, IL18, IL18BP, IL1A, IL1B, IL1R1, IL24, IL2RB, IL2RG, IL33, IL3RA, IL6, IL7R, IMPA1, IMPA2, IMPDH2, INHBC, INHBE, INMT, INPP5D, INSIG2, IQGAP1, IRF1, IRF8, ISG20, ITGA2B, ITGAL, ITGB1, ITGB2, ITGB3, ITGB4, ITM2B, ITPR1, IVD, JAK2, JDP2, JUN, JUNB, KANK1, KCNA1, KCNH1, KCNJ12, KCNJ8, KCNK6, KCNN4, KLF10, KLF15, KLF5, KLF6, KLK10, KLK6, KMO, KPNA2, KPNA4, KRAS, KRT1, KRT12, KRT14, KRT15, KRT17, KRT18, KRT19, KRT20, KRT5, KRT8, KYNU, L3HYPDH, LAMP2, LAPTM5, LBH, LBP, LCN2, LCP1, LCP2, LDHB, LEP, LGALS1, LGALS2, LGALS3, LGALSL, LGMN, LGR4, LHPP, LIMK2, LIN7A, LIN7C, LIPA, LMBRD1, LMO2, LOXL2, LPL, LPXN, LRAT, LRP2, LRRC28, LRRFIP1, LSS, LTA4H, LTB, LTBP1, LUM, LURAP1L, LXN, LY86, LY96, LYPD3, LYPLA1, MACROD1, MAFF, MAGEE1, MAL2, MANF, MAP1LC3B, MAP2K1, MAP2K4, MAP2K6, MAP3K8, MAPK1, MAPK14, MAPK3, MAPK6, MAPK8, MAPK8IP1, MAPK9, MAPRE1, MARCHF3, MARK3, MAT1A, MCL1, MCM6, MDH1, MDM2, ME1, MEGF6, MEOX2, MET, METRNL, MGAT2, MGMT, MGP, MGST1, MICAL2, MID1IP1, MINDY3, MIPEP, MKI67, MMP1, MMP13, MMP14, MMP15, MMP2, MMP9, MOB3A, MORF4L2, MRO, MRPL17, MRPL49, MRS2, MSLN, MSN, MT1A, MT1X, MT2A, MT3, MTARC2, MTERF3, MTMR7, MTPN, MVP, MXRA7, MYADM, MYC, MYL9, MYO1B, MYO1F, MYO5A, MYO5B, NAGK, NAP1L1, NAT1, NAT8, NBL1, NCKAP1L, NDEL1, NDRG1, NDRG2, NDUFV3, NEDD8, NEK6, NENF, NFE2L2, NFIA, NFKBIA, NFKBIZ, NHERF1, NID1, NIT1, NME1, NME2, NOCT, NOLC1, NOP53, NOS2, NOS3, NOX4, NPAS2, NPM1, NPPB, NQO1, NQO2, NR0B2, NR3C1, NR4A1, NR4A3, NRAS, NREP, NRG1, NRROS, NUCB2, NUDT16, NUP107, NUP155, NUP50, NUPR1, OAS1, OAT, OCLN, ODC1, OGG1, OLFM3, OLFML2B, OLFML3, ORC1, ORC4, OSGIN1, OSTF1, OTUB2, OTULINL, PADI1, PAFAH1B1, PAFAH1B2, PAFAH1B3, PALMD, PAQR9, PAWR, PC, PCK1, PCLAF, PCMT1, PCNA, PCTP, PDGFA, PDGFB, PDGFRA, PDIA4, PDK2, PDZRN3, PECR, PFKP, PFN2, PGAM1, PGC, PGF, PHGDH, PHLDA1, PHLDA2, PIK3CD, PIM1, PITPNA, PITPNB, PJA1, PKLR, PLA2G12A, PLA2G4A, PLAA, PLAAT3, PLAC8, PLAT, PLAU, PLCD4, PLD4, PLIN2, PLK2, PLN, PLOD2, PLPP1, PLPP2, PLSCR1, PLSCR2, PMM1, PNMT, PNO1, PNOC, POLH, POMGNT1, POR, PPARG, PPID, PPIF, PPIL3, PPP1CB, PPP1R15A, PPP1R18, PPP1R2, PPP1R3B, PPP1R3C, PPP1R7, PPP2CA, PPP2CB, PPP2R2A, PPP4R1, PRB1, PRDX1, PREP, PRKAR1A, PRKCB, PRKCH, PRKCZ, PRKG2, PRNP, PROCR, PRODH, PRODH2, PROM1, PROS1, PRR13, PRSS23, PRSS27, PRTFDC1, PRTG, PRUNE2, PSEN1, PSEN2, PSMA1, PSMA2, PSMA4, PSMA5, PSMA6, PSMA7, PSMB1, PSMB10, PSMB2, PSMB3, PSMB4, PSMB5, PSMB7, PSMB8, PSMB9, PSMC1, PSMC2, PSMC4, PSMC5, PSMD1, PSMD12, PSMD6, PSMD9, PSME2, PSTPIP1, PTAFR, PTBP3, PTER, PTGER2, PTGS1, PTGS2, PTN, PTP4A1, PTPN18, PTPRC, PTPRD, PTPRO, PTRH1, PTTG1, PVR, PYCARD, PYGL, R3HDM2, RAB11A, RAB13, RAB1A, RAB21, RAB30, RAB31, RAB32, RAB40B, RAB8B, RABGAP1L, RABIF, RAC2, RAD23B, RAF1, RALB, RAMP1, RAN, RAP1B, RASSF4, RASSF9, RB1, RBL2, RBM3, RBM4B, RBP2, RBPMS, RCN1, RCN2, RCSD1, RDH10, RELA, RELL1, RELN, RGN, RGS10, RGS2, RGS3, RGS5, RHEB, RHOB, RIPK3, RMDN2, RNASE4, RNASEL, RND3, RNF181, RNF39, ROBO2, RPH3AL, RPL10, RPL10A, RPL13, RPL15, RPL17, RPL23, RPL6, RPL7A, RPL8, RPS15, RPS15A, RPS19, RPS24, RPS27L, RPS3, RPS4X, RPS6KA1, RPS6KB1, RPS7, RPSA, RRAGA, RRAGB, RRM2B, RSRP1, RTKN, RTN4, RTP3, RUNX1, S100A10, S100A11, S100A6, S100A8, S100A9, S1PR1, SAMD11, SAR1A, SASH3, SCAND1, SCARB2, SCD, SCD5, SDAD1, SDC1, SDF4, SDR42E1, SDS, SEC11C, SELE, SELENBP1, SELENOM, SELENOP, SELENOW, SERINC3, SERPINA12, SERPINA4, SERPINA5, SERPINA6, SERPINA7, SERPINB1, SERPINB2, SERPINB3, SERPINB9, SERPINE2, SERPINH1, SERTAD1, SEZ6, SFN, SGCB, SH2D2A, SH3BGRL3, SH3KBP1, SHC1, SHCBP1, SHISA3, SIK1, SKAP2, SLA, SLAMF9, SLC10A1, SLC12A6, SLC15A3, SLC16A1, SLC17A1, SLC19A2, SLC1A3, SLC20A1, SLC22A23, SLC22A8, SLC23A1, SLC25A13, SLC25A24, SLC25A25, SLC25A3, SLC25A30, SLC25A4, SLC2A4, SLC30A1, SLC35B1, SLC35B2, SLC37A4, SLC39A6, SLC39A8, SLC46A1, SLC4A4, SLC66A3, SLC7A1, SLC7A11, SLC7A8, SLFN12, SMAD2, SMARCC1, SMC2, SMOC1, SMOC2, SMPD1, SMPD3, SMU1, SNAP23, SNX16, SOAT1, SOCS2, SOD1, SP140, SPARC, SPATA7, SPIN2A, SPINK1, SPINK7, SPINT1, SPP1, SPSB4, SPTAN1, SQLE, SQOR, SRD5A1, SREBF1, SRGN, SRI, SRR, SRSF1, SSR1, SSR4, ST13, ST14, STAC3, STARD13, STAT1, STAT3, STAU2, STIP1, STK10, STMN1, STX3, SUB1, SULT1A1, SULT1B1, SULT1C2, SULT1E1, SULT2A1, SYNJ2, TAF9, TAGLN2, TAP1, TAP2, TAT, TAX1BP3, TBC1D20, TCP1, TEP1, TES, TFEC, TFPI2, TG, TGFA, TGFB1, TGFB3, TGFBR1, TGFBR2, TGM1, THBD, THRA, THUMPD1, THYN1, TIAL1, TIMELESS, TIMM10B, TIMM8A, TIMP1, TIMP2, TIMP3, TLR4, TM6SF1, TMBIM1, TMED10, TMED2, TMEM106A, TMEM106B, TMEM178A, TMEM43, TMEM65, TMPRSS11D, TMSB10, TNF, TNFAIP8, TNFRSF10B, TNFRSF12A, TNFRSF1A, TNFRSF8, TNFSF10, TNFSF4, TNNT2, TOB1, TOMM70, TOP2A, TOR4A, TP53, TP63, TPM1, TPM3, TPM4, TRA2A, TRAK2, TRIB1, TRIB3, TRIM59, TSC22D1, TSC22D3, TSG101, TSHR, TSPAN8, TSPO, TTC1, TTC12, TTC36, TTPA, TUBA1C, TUBB, TUBB6, TUSC3, TWF1, TXNDC9, TXNIP, TXNL1, TXNRD1, TYMS, TYROBP, UBA5, UBB, UBD, UBE2D2, UBE2D3, UBE2N, UBQLN1, UFD1, UGCG, UGDH, UGT1A7, UGT1A8, UHMK1, UPB1, USO1, USP14, USP15, USP2, VAMP3, VAMP5, VAPA, VASP, VAV1, VCP, VEGFA, VEGFC, VGF, VIM, VIPR1, VOPP1, VPS26A, VRK2, VSIR, VTN, WDR12, WFDC1, WFDC2, WIPF1, WIPI2, WLS, WNT10B, XDH, XPNPEP2, XRCC1, XTBD1, XYLT2, YME1L1, YPEL3, YTHDC1, YWHAB, YWHAG, YWHAH, YWHAZ, ZDHHC13, ZDHHC2, ZEB2, ZFP37, ZFYVE16, ZMAT3, ZNG1A
Column: 40360_2026_1215_MOESM1_ESM.xlsx-parting_targets-Dimethylnitrosamine

Genes (244): ABCB1, ABCB11, ABCB4, ABCC2, ABCC3, ABCC4, ABCC6, ACTA1, ACTA2, ADGRE1, ADRB2, AGT, AHR, AKR1B10, AKR1C3, AKR7A3, AKT1, AKT2, AKT3, AQP4, AR, ARG2, ARID3A, ATM, BAG5, BAX, BCL2, BFAR, BID, BIRC5, CANX, CASP1, CASP12, CASP3, CASP8, CASP9, CAT, CBR1, CCL26, CCNB2, CCR3, CDH1, CDK13, CDK4, CDKN1C, CELSR3, CHIA, CIDEC, COL1A1, COL1A2, COL3A1, COPS5, CSNK2A1, CSNK2B, CTNNB1, CTSD, CXCL1, CXCL2, CYLD, CYP1A1, CYP1A2, CYP1B1, CYP21A2, CYP27A1, CYP2B6, CYP2C19, CYP2C9, CYP2D6, CYP3A4, CYP3A5, CYP7A1, CYP7B1, CYP8B1, DCT, DDIT3, DHFR, DNAJB1, DYNC1H1, E2F5, EGR1, EI24, EIF2B1, ESR1, ESR2, FABP5, FADD, FAS, FASLG, FN1, FOXO1, GADD45A, GAS2, GCLC, GCLM, GCNT2, GFAP, GOLGA3, GPT, GPX1, GPX2, GPX4, GSK3B, GSR, GSTM3, GSTP1, GYS1, H2AX, HACD3, HCAR2, HES1, HIF1A, HK2, HMGB1, HMOX1, HNF4A, HRH1, HSPA5, ICAM1, IFNA2, IGSF11, IL10, IL13, IL15, IL18, IL1B, IL4, IL5, IL6, INS, ITPR1, JAG1, JAK1, JAK2, JUND, KCNJ10, KRT19, LAPTM5, LEF1, LRP1, MACF1, MAOB, MAP2K1, MAP2K2, MAPK1, MAPK10, MAPK14, MAPK3, MAPT, MCL1, MELK, MGMT, MITF, MPO, MUC5AC, MYC, MYLK, NCOA2, NFE2L2, NFKB1, NFKBIA, NKX6-2, NLRP3, NOS2, NOTCH1, NQO1, NR0B2, NR1H3, NR1H4, OMA1, PARP1, PCNA, PDCL, PDGFB, PDGFRB, PECAM1, PIK3C3, PIK3R1, PKM, PPARG, PPM1D, PPP1R1C, PRDX6, PRKCA, PRKCD, PRM3, PTGS2, PTK2, PTPN6, RAF1, RAG1, RARB, RB1, RCN2, RELA, RHOA, ROCK1, ROCK2, SAE1, SERPINE1, SLC10A1, SLC22A6, SLC22A8, SMCP, SNU13, SOD1, SOD2, SRC, ST8SIA1, STAT1, STAT3, STIP1, SULT1A1, SUPT20H, TAOK3, TAS2R43, TBCC, TCFL5, TGFB1, TNF, TOP2A, TP53, TRAF2, TRPV2, TSGA13, TUBB3, TXN, TXNL4B, TXNRD1, TYR, TYRP1, UBE2I, UGT1A1, UGT1A10, UGT1A7, UGT1A8, UGT1A9, UGT2B15, UGT2B7, VDAC1, VEGFA, VIM, WNT3A, XRCC1, ZFP37
Column: 40360_2026_1215_MOESM1_ESM.xlsx-parting_targets-Emodin

Genes (410): AACS, ABCG1, ACACA, ACAN, ACOT1, ACOX2, ACSL1, ACSS2, ADAM15, ADAM17, ADAMTS1, ADAMTS20, ADAMTS4, ADAMTS5, ADAMTS9, ADIPOQ, AFP, AGT, AHI1, AKT1, ALB, ALG12, ALOX5, ALPL, ANGPTL4, AP1S3, APOA1, APOB, APOE, APP, ARHGDIB, ARPC4, ASS1, ATF3, ATF4, ATF6, ATF7IP, ATP2A2, AZIN1, B3GAT3, BAX, BCL2, BCL2L1, BDNF, BGLAP, BGN, BID, BMAL1, BMP2, BMP4, BMP6, BMP7, CALML5, CALR, CAPN1, CASP3, CASP4, CAT, CBR3, CCL2, CCL20, CCL22, CCL3, CCL5, CCL7, CCN2, CCNB1, CCT5, CD24, CD28, CDC20, CDC23, CDK1, CDKL1, CDKN1A, CDKN1B, CDKN3, CEBPA, CENPF, CES1, CHI3L1, CHIT1, CHUK, CKAP2, CLOCK, CLTA, COL11A1, COL1A1, COL2A1, COL3A1, COL8A1, COXFA4, CPEB4, CREB1, CSF1, CSF2, CSF3, CTSD, CTSK, CUL2, CXCL1, CXCL10, CXCL11, CXCL12, CXCL2, CXCL3, CXCL5, CXCL8, CYBA, CYCS, CYP51A1, DBI, DCT, DDIT3, DDIT4L, DHCR7, DIAPH2, DLK1, DNAJB11, DNAJB9, DNAJC3, DSPP, DUSP5, DUSP7, DYNC1I1, EDEM1, EDN1, EIF2AK3, EIF2S1, ELOVL6, ENO2, EPAS1, EPRS1, ERBB3, ERN1, FABP4, FAS, FASN, FBP2, FBXO10, FBXO4, FCN1, FGF2, FGF7, FGF9, FGFR1, FKBP11, FN1, FOS, FURIN, FXYD2, GATM, GCK, GCLC, GFPT1, GLRX, GLUL, GNPDA1, GNPNAT1, GNPTAB, GPD1L, GPX1, GREM1, GSK3B, GSPT1, GSTA2, GSTA4, GSTT1, GSTT2, GSTT2B, GUSB, HAPLN1, HERPUD1, HIF1A, HK1, HK2, HMGA1, HMGCS1, HMMR, HMOX1, HOXA1, HPGD, HSP90B1, HSPA1A, HSPA5, HYOU1, ICAM1, ID1, ID2, ID3, IDH1, IDH2, IFIT1, IFIT3, IFNG, IGFBP3, IGFBP4, IGFBP5, IKBKB, IKBKG, IL11, IL13RA1, IL1A, IL1B, IL1R2, IL2, IL23R, IL33, IL4, IL5, IL6, INPP5K, INS, IRF1, ISYNA1, JAK2, JUN, JUNB, JUND, KCNIP3, KCNJ16, KIF11, KIF4A, KLF10, LAMA4, LAMB1, LAMC1, LCN2, LEP, LEPR, LIPE, LPIN1, LPL, LY6S, MAFB, MAP2K1, MAP2K2, MAPK1, MAPK14, MAPK3, MAPK8, MCL1, MEF2A, METTL1, MFAP3L, MFN1, MKI67, MMP1, MMP10, MMP12, MMP13, MMP2, MMP3, MMP9, MPO, MVD, MYL6, NEDD4, NEDD8, NEO1, NFKB1, NFKBIA, NFKBIB, NGEF, NGF, NIN, NOS2, NOS3, NR1H4, NSDHL, NUCB2, NUF2, NUS1, NXF1, OAT, ODC1, OGA, OGT, ORC2, OSM, OSTN, OXR1, PANK1, PAPPA, PARP1, PCGF5, PDGFA, PDIA4, PDIA6, PDK4, PFKFB3, PFKP, PIGA, PLA2G2A, PLA2G4A, PLA2G5, PLAT, PLAUR, PLIN1, PLK1, PLOD2, PLPP3, PON2, PPARA, PPARG, PPARGC1A, PPM1A, PPP1R15A, PPP1R9A, PRC1, PRDX3, PRDX5, PRKAA1, PRKAR2B, PSEN1, PSME3, PTGES, PTGS2, PTTG1, RAB32, RACGAP1, RARA, RBM39, RBP1, RECQL4, RELA, RELB, RHOB, RHOC, RND1, RPS27, RPS6, RPS6KB1, RTN1, RUNX2, SCD5, SDC2, SDC4, SELE, SELENBP1, SELL, SELP, SERPINA3, SERPINB2, SERPINB4, SERPINH1, SFRP2, SGK1, SHCBP1, SLC17A1, SLC23A2, SLC2A2, SLC2A3, SLC2A4, SLC2A6, SLC35B3, SLC37A4, SLC4A4, SLC7A5, SLC7A8, SMAD2, SMPD1, SMPD3, SNX5, SOD2, SON, SOX4, SREBF1, SRSF3, ST6GAL1, STAT1, TACC3, TGFA, TGFB1, TGFBR1, TGM5, THBS4, TIMP1, TIMP2, TIMP3, TINAG, TK1, TLR1, TNF, TNFAIP6, TNFRSF11B, TNFRSF1A, TNFRSF1B, TNFSF11, TNK2, TOP2A, TRAF6, TRPV4, TTLL3, TUBB, TUBGCP3, TXN, TXNIP, UBE2D3, UCP2, UGCG, UQCRH, VAMP1, VCAN, VEGFA, VEGFD, VNN1, XBP1, XDH, XPO1
Column: 40360_2026_1215_MOESM1_ESM.xlsx-parting_targets-Glucosamine

Paper: PMC13794797 (part 1 of 3)
